Paper: PMC7864764
Gene lists read by software from the paper's tables and supplementary files (Rummagene). Names were converted to human gene symbols, whatever the organism studied; row order is not kept.

Column: ECAM2021-1248920.nxml--Gene_name
Caption: factor receptor, degree = 111. High connectivity nodes with degree ≥70 are listed in **Table 1**  The details of genes wih the node degree > 70INSALBAKT1IL6TP53TNFEGFREGFESR1STAT3IL1BIGF1PTGS2CCL2IL10PPARGNOS3FOSCATFGF2LEPEDN1MAPK14PTENSIRT1BDNFAGTCRPAR
Genes (29): AGT, AKT1, ALB, AR, BDNF, CAT, CCL2, CRP, EDN1, EGF, EGFR, ESR1, FGF2, FOS, IGF1, IL10, IL1B, IL6, INS, LEP, MAPK14, NOS3, PPARG, PTEN, PTGS2, SIRT1, STAT3, TNF, TP53
